Paper: PMC4636226 (part 4 of 18)
Source: Rummagene, which extracts columns of genes from supplementary tables. Genes are given as human symbols even where the study used another organism, and not in the table's order.

Column: pone.0141171.s005.xls-results_0_01_AB_ENSG-MvFi
Caption: This file includes count-based expression data (matrix_counts) and the comparison matrix inputs for DESeq analysis and an overview of the results.(XLS)  Click here for additional data file
Genes (858): AAK1, AARSD1, ABCA2, ABCA7, ABCD4, ABHD17A, ABRACL, ABTB1, ACADM, ACADVL, ACAP1, ACAP3, ACIN1, ACSF3, ADH5, ADPRS, ADTRP, AFF1, AFF4, AK5, AKAP8, AKAP8L, ANAPC2, ANKHD1, ANKLE2, ANKRD11, ANKRD12, ANKRD13D, ANKRD49, ANKZF1, ANO9, AP1G1, AP1G2, AP1S2, AP3D1, AP5Z1, APBA3, APOL2, APP, ARFGAP1, ARGLU1, ARHGEF1, ARID4B, ARID5A, ARK2N, ARL16, ARL6IP4, ARL6IP5, ARLN, ARPC5, ARRDC1, ARRDC2, ARSA, ASPSCR1, ASXL1, ATF1, ATF4, ATF7IP2, ATG16L1, ATG16L2, ATG4B, ATG4D, ATOSA, ATP13A1, ATP2A2, ATP5F1A, ATP5MC2, ATP5PB, ATP5PF, ATP6AP2, AUP1, BACC1, BAK1, BBS2, BCL3, BICDL1, BICRA, BIRC3, BLTP1, BMAL1, BPTF, BRD1, BRD9, BRK1, BTN2A1, BTN3A1, C11orf21, C1orf162, C1orf174, C1orf52, C22orf39, CACTIN, CALCOCO1, CAMTA2, CAPN10, CAPN15, CARMIL2, CARS2, CASP8, CBLB, CBX4, CC2D1B, CCAR1, CCDC159, CCDC57, CCDC88B, CCDC88C, CCNG1, CCNI, CCNL1, CCNL2, CCNT1, CCNT2, CCT3, CCT4, CD27, CD2BP2, CD3G, CD48, CD74, CD79B, CD84, CDC16, CDC42SE1, CDK10, CDK11A, CDK11B, CDK12, CDK16, CDK4, CDK5RAP1, CDK5RAP3, CDK9, CELF1, CENPT, CEPT1, CFLAR, CHD1, CHD2, CHD3, CHFR, CHKB, CHURC1, CIC, CISH, CIZ1, CLASRP, CLCN7, CLDND1, CLEC2D, CLK1, CLK3, CLK4, CLNS1A, CMPK1, CMTR1, CNIH1, CNTRL, COA5, COLGALT1, COMMD3, COMMD6, COQ4, CORO7, COX7A2L, COX7C, CPNE3, CPQ, CPSF1, CREBZF, CRTC2, CSNK1D, CSNK1G2, CSTB, CTC1, CTLA4, CUL5, CXXC1, CXorf38, CYB561A3, DACT1, DCAF15, DCAF16, DCAF8, DDB2, DDIT3, DDX17, DDX39A, DDX47, DDX56, DDX60L, DEF8, DENND4B, DGKA, DGKQ, DGLUCY, DHX15, DHX30, DHX36, DHX38, DIABLO, DIP2A, DIS3L2, DMAP1, DMTF1, DNAJB14, DNM2, DNMT3A, DNPEP, DPH1, DPH7, DPP7, DPYD, DTX3, DUS1L, DUS3L, DYNC1LI2, DYNLT1, EAF2, ECHDC2, EDC4, EGLN2, EHBP1L1, EIF1AX, EIF1B, EIF2B5, EIF2S3, EIF3D, EIF3E, EIF3F, EIF3H, EIF3I, EIF3L, EIF4A1, EIF4B, EIF5, EML2, EML3, EML4, ENO3, ENTPD4, ENTPD6, ERCC3, ERCC5, ERICH1, ERN1, ERP29, ERVK3-1, EVI2A, EVI2B, EVL, EWSR1, EXOSC2, EXOSC8, EZH1, FAAP100, FAM111A, FAM193A, FAM193B, FAM76B, FANCA, FASTK, FBRSL1, FBXO3, FBXO33, FBXO44, FBXW5, FBXW7, FCF1, FCHO1, FCHSD1, FCRL6, FGFR1OP2, FHIP2B, FKBP11, FLT3LG, FLYWCH1, FNBP4, FOSL2, FOXK1, FURIN, FXYD7, FYRD1, FZR1, GAK, GALNS, GALT, GBA2, GBP5, GCC2, GDI2, GGA1, GGA3, GIMAP4, GLO1, GLRX, GMPPA, GOLGA8B, GON4L, GPN2, GPR171, GPS2, GPX7, GSDMD, GSTM2, GSTO1, GTPBP10, GTPBP2, GZMB, HADHA, HAPLN3, HAUS3, HDAC10, HDAC7, HECTD1, HEMK1, HEXD, HGS, HIP1R, HNRNPA1L3, HNRNPH1, HOPX, HPS1, HRAS, HSD17B11, HSH2D, HSPA8, HVCN1, IFI44, IGBP1, IGFLR1, IKBKB, IKZF3, IL11RA, IL18BP, IL6R, ILF3, ILK, INF2, INO80E, INPPL1, INTS1, INTS11, IRAK4, IRF3, IRF8, IRF9, ITM2A, ITM2C, IVD, JAK3, JMJD1C, JMJD6, KANSL2, KAT2B, KBTBD2, KDM2A, KDM3A, KHNYN, KIAA0319L, KIF21B, KIF22, KLC1, KLRK1, KRCC1, KRTCAP2, LAPTM5, LAT, LDB1, LDHB, LGALS8, LIME1, LIPA, LLGL2, LMBR1L, LMF2, LPAR6, LPCAT4, LPIN1, LRATD2, LRCH4, LRRC37B, LSG1, LSM5, LSM8, LTA4H, LTBP3, LTBP4, LTV1, LUC7L, LUC7L3, LZTR1, MACF1, MAFK, MAN1B1, MAN2A2, MAN2C1, MAP2K7, MAP3K14, MAP3K8, MAP4K1, MAPK8IP3, MARCHF6, MARCHF7, MARK3, MAT2A, MBD6, MCM3AP, MCM7, MED15, MEF2D, METRNL, METTL17, METTL3, METTL9, MIB2, MICAL1, MIDEAS, MIDN, MIIP, MIMS2, MINK1, MKRN2, MMS19, MOGS, MOV10, MPHOSPH8, MPHOSPH9, MPPE1, MRNIP, MRPL32, MRPL38, MRPS25, MRPS31, MRPS33, MSTO1, MTCH1, MTG1, MUS81, MUTYH, MVD, MYBBP1A, MYO15B, MYO18A, MYO9B, N4BP2L2, NAA16, NADSYN1, NAGK, NAP1L1, NAXD, NBEAL2, NCAPH2, NDST2, NDUFA11, NDUFA12, NDUFA13, NDUFB3, NDUFB5, NDUFB6, NDUFC2, NDUFV1, NDUFV2, NECAP1, NELFCD, NEMF, NFKB2, NFKBIZ, NFRKB, NISCH, NLRC3, NLRC5, NLRP1, NME2, NOA1, NOL11, NOL4L, NOL8, NOP2, NPC2, NPDC1, NPIPA1, NPIPB4, NPIPB5, NPM1, NPRL2, NR4A2, NSA2, NSD2, NSMCE4A, NT5DC1, NUMA1, NUP153, NXF1, ODF2L, OFD1, OGA, OGT, OLA1, ORAI2, ORMDL1, OSER1, OSGEP, OSTC, OTULIN, P4HTM, PABIR2, PABPN1, PACS2, PAM16, PAN2, PAN3, PARP12, PARP6, PARVG, PATL2, PCED1A, PCNX3, PCSK7, PCYT1A, PDE4D, PDE4DIP, PDK2, PER1, PET100, PEX26, PFKFB3, PGGHG, PHC3, PHF12, PHF21A, PHKG2, PHYKPL, PIEZO1, PIGG, PIGH, PIK3R5, PILRB, PIM3, PIP4P1, PITPNM1, PKD1, PKIA, PLA2G6, PLCB2, PLCG1, PLK3, PML, PMPCA, PNISR, PNKP, PNN, POLR3E, POLRMT, PPA1, PPIF, PPIL2, PPM1K, PPP1R12C, PPP1R16B, PPP1R35, PPP6R2, PPT1, PRCP, PRKD2, PRMT7, PRP4K, PRPF38B, PRPF39, PRRC2C, PRSS23, PRUNE1, PSD4, PSMC6, PSTPIP1, PTAR1, PTCD3, PTDSS1, PTEN, PTGER2, PTGES2, PTOV1, QRICH1, QTRT1, R3HDM2, RABGGTA, RABGGTB, RABL6, RAC2, RAF1, RALGDS, RASGRP2, RASSF7, RBBP6, RBM17, RBM25, RBM26, RBM33, RBM34, RBM39, RBM5, RBM6, REC8, RERE, REV1, REXO1, RFNG, RHOF, RHOT2, RNASEK, RNF126, RNF149, RNF166, RNF19A, RNF213, RNF41, RORA, RPA1, RPAIN, RPL21, RPL27, RPL34, RPL36AL, RPL39, RPL5, RPL7, RPS14, RPS3A, RPS4X, RPS6KB2, RPS7, RSL1D1, RSL24D1, RSRC2, RSRP1, RTF2, RUSF1, S100B, S1PR5, SBF1, SBNO2, SCOC, SDR39U1, SEC24B, SEC24C, SECISBP2, SELENOI, SELENOO, SEPTIN1, SETD1B, SETD5, SF3B1, SFI1, SFPQ, SFSWAP, SGSH, SGSM2, SGSM3, SH2B1, SH3BGRL, SH3BP2, SH3GLB2, SHFL, SIDT2, SIGIRR, SIK1, SIN3B, SIRT6, SIRT7, SLC12A9, SLC20A1, SLC25A28, SLC25A36, SLC25A45, SLC39A13, SLC39A8, SLC40A1, SLC5A6, SLC7A6, SLTM, SMARCC2, SMCHD1, SMIM20, SNRNP35, SNRNP70, SNRPA1, SNRPN, SNX15, SNX3, SOCS3, SP140L, SPCS1, SPEN, SPG7, SPNS1, SPPL2B, SREBF1, SREK1, SRRM1, SRRM2, SRRT, SRSF10, SRSF11, SRSF2, SRSF7, SSBP4, SSR2, ST13, STAT2, STIM2, STK11, STK25, STMP1, STRADA, STRN4, STX16, STX4, STXBP2, SUN1, SUPT7L, SUPV3L1, SYMPK, SYNE1, SYPL1, SYTL1, TAF11, TAF7, TAMALIN, TARBP1, TARDBP, TBC1D10C, TBC1D2B, TBX21, TCERG1, TCF20, TCF25, TCIRG1, TCL1A, TCOF1, TECPR1, TELO2, THAP12, TIA1, TIAL1, TIMCC, TIMM44, TIMM9, TM2D3, TMC6, TMC8, TMEM134, TMEM138, TMEM14C, TMEM167A, TMEM175, TMEM230, TMEM259, TMEM63A, TMEM69, TMEM94, TMUB2, TNFRSF10B, TNFRSF14, TNFRSF25, TNK2, TOMM5, TOMM7, TP53I13, TPP2, TPR, TPT1, TRABD, TRAF1, TRAF5, TRAPPC14, TRIB2, TRIM13, TRIM22, TRIM25, TRIM41, TRMO, TRMT1, TRMT2A, TRMU, TRPC4AP, TSC2, TSEN54, TSLIG3C, TSPAN32, TUBGCP6, TUT1, TUT4, TWF1, TYK2, TYMP, U2AF1, U2AF1L4, UBA7, UBE2V1, UBXN11, UCKL1, UHRF2, ULK3, UNC119, UNC93B1, UQCRB, UQCRC2, UQCRH, USF1, USP15, USP16, USP19, USP21, VAMP1, VAMP8, VAT1, VILL, VPS16, WASHC2C, WBP1, WDR59, WDR74, WHAMM, WRAP73, WSB1, XAF1, XPNPEP1, XRCC5, YJU2B, ZAP70, ZBED5, ZBP1, ZBTB17, ZBTB25, ZC3H12A, ZC3H12D, ZCCHC2, ZDHHC2, ZDHHC6, ZDHHC8, ZFAND1, ZGPAT, ZMAT2, ZMIZ2, ZMYM2, ZNF207, ZNF276, ZNF277, ZNF316, ZNF331, ZNF394, ZNF548, ZNF598, ZNF655, ZNF76, ZNFX1, ZRANB2, ZSWIM8

Column: pone.0141171.s005.xls-results_0_01_AB_ENSG-MvFii
Caption: This file includes count-based expression data (matrix_counts) and the comparison matrix inputs for DESeq analysis and an overview of the results.(XLS)  Click here for additional data file
Genes (732): AAK1, AARSD1, ABCA2, ABCA7, ABCD4, ABCF3, ABI3, ABRACL, ABTB1, ACAA2, ACAP1, ACAP3, ACIN1, ACTB, ADPGK, AFF1, AFF4, AHCTF1, AKAP8, AKAP8L, ANAPC2, ANKHD1, ANKLE2, ANKRD11, ANKRD12, ANKRD13D, ANKRD49, ANKZF1, ANO9, AP1G1, AP1G2, AP2S1, AP5Z1, ARF1, ARF4, ARFGAP1, ARGLU1, ARHGDIB, ARHGEF18, ARHGEF7, ARID4B, ARIH1, ARK2N, ARL16, ARL6IP4, ARMH1, ARPC1B, ARPC2, ARPC3, ARPC4, ARPC5, ARSA, ASAH1, ASXL1, ATG16L2, ATG3, ATG4D, ATM, ATP13A1, ATP1B3, ATP5F1A, ATP5F1E, ATP5PB, ATP6V0D1, ATXN7, AZU1, BANF1, BBS2, BCL11B, BCL2A1, BCL3, BCLAF1, BID, BIRC3, BLTP1, BMAL1, BPTF, BRD1, BRD9, BRK1, BRWD1, BSG, BTN2A1, BTN3A1, C11orf21, C12orf75, CALCOCO1, CALHM6, CAMK2G, CAP1, CAPN10, CARMIL2, CARS2, CASP8, CBR1, CC2D1B, CCAR1, CCDC159, CCDC167, CCDC57, CCDC82, CCDC88B, CCDC88C, CCNL1, CCNL2, CCNT1, CCNT2, CCSER2, CD74, CD79B, CD84, CDC42SE1, CDK10, CDK11A, CDK12, CDK16, CDK2AP1, CDK4, CDK5RAP1, CDK5RAP3, CDK9, CELF1, CENPT, CEPT1, CFL1, CHD1, CHD2, CHD3, CHD8, CHKB, CHORDC1, CHST2, CIAO2A, CKAP4, CLASRP, CLCN7, CLEC2D, CLK3, CLK4, CMPK2, CMTR1, CNTRL, COA5, COG1, COL6A2, COPB2, CORO1B, CORO7, COTL1, COX7A2L, COX8A, CPSF1, CREBRF, CREBZF, CRYBG1, CSNK1D, CSTB, CTC1, CTSG, CTSH, CTSS, CTSZ, CUL5, CXXC1, CXXC5, DAD1, DAP, DBI, DCAF15, DCAF16, DCAF8, DDOST, DDX17, DDX47, DDX56, DDX60L, DEF8, DENND4B, DGKA, DGKD, DHRS3, DHX15, DHX36, DHX38, DIP2A, DIS3L2, DMAP1, DMTF1, DNAJB14, DNMT3A, DPH1, DPH7, DPP7, DTX3, DUS3L, DYNC1LI2, DYNLT1, EAF2, ECHDC2, EDC4, EGLN2, EIF1B, EIF2B5, EIF3I, EIF4A1, ELANE, ELK4, EML2, EML3, EML4, ENO3, ENTPD4, ENTPD6, ERCC3, ERCC5, ERGIC1, ERVK3-1, EXOSC2, EZH1, FAM111A, FAM13A, FAM193A, FAM193B, FAM76B, FASTK, FBRSL1, FBXO3, FBXO44, FCER1G, FCGR3A, FCGR3B, FCHO1, FCHSD1, FCHSD2, FCN1, FHIP1B, FHIP2B, FKBP1A, FLT3LG, FLYWCH1, FNBP4, FOXK1, FRYL, FTH1, FTL, FYRD1, GALT, GAPDH, GCC2, GGA1, GGA3, GOLGA8B, GOLT1B, GON4L, GRB2, GSTM2, GSTO1, GSTP1, GTPBP2, H3-3A, HAPLN3, HDAC10, HDAC7, HECTD1, HEMK1, HERC1, HERC4, HEXD, HGS, HIP1R, HIPK1, HM13, HNRNPH1, HPS4, HSH2D, HVCN1, IFI44, IFI44L, IFITM3, IGLL5, IKBKB, IKZF3, IKZF5, IL11RA, IL6ST, ILF3, ILK, INF2, ING5, INPPL1, INTS11, IRAK4, IRF3, IRF8, IRF9, ISOC2, IST1, ITK, ITM2A, ITM2C, JAK3, JMJD1C, KANSL1, KANSL3, KAT2B, KDM2A, KDM3A, KDM3B, KDM6B, KIAA0319L, KIF21B, KLHDC2, KLHL24, KLRK1, KMT2D, KRI1, KRTCAP2, LAMTOR2, LAT, LDB1, LIMK2, LINS1, LLGL2, LMAN2, LMBR1L, LMF2, LPCAT4, LPIN1, LRATD2, LRCH4, LRRC37B, LTBP3, LTBP4, LUC7L, LUC7L3, LZTR1, MACF1, MAFK, MAN1A1, MAN2A2, MAN2C1, MAP2K3, MAP2K7, MAP3K14, MAPK8, MAPK8IP3, MARCHF6, MARK3, MAT2A, MBD6, MCM3AP, MEA1, MED15, MED17, METTL17, METTL3, MIB2, MICAL1, MLLT10, MMS19, MOGS, MOV10, MPHOSPH9, MPPE1, MRNIP, MRPL37, MRPL38, MRPL51, MRPS25, MSI2, MSL3, MSRB1, MSTO1, MTCH1, MTG1, MUS81, MYBBP1A, MYDGF, MYL6, MYO15B, MYO9B, N4BP2L2, NAA16, NADSYN1, NAMPT, NAT9, NAXD, NBEAL2, NDUFA12, NDUFB3, NDUFV2, NECAP1, NEMF, NFKBIZ, NFRKB, NGDN, NIPBL, NISCH, NIT2, NLRC3, NLRC5, NLRP1, NOL11, NOL4L, NOL8, NOP2, NPC2, NPDC1, NPIPA1, NPIPB4, NPIPB5, NPRL2, NQO2, NSMCE4A, NUFIP2, NUMA1, NUP153, NUP160, NXF1, OAZ1, OAZ2, ODF2L, OFD1, OGA, OGT, ORMDL1, OSGEP, OSTC, P4HB, P4HTM, PABPN1, PAM16, PAN2, PAN3, PARK7, PARP12, PARP6, PATL2, PCED1A, PCNX3, PCSK7, PDE4D, PDIA4, PDK2, PDLIM1, PER1, PFN1, PGGHG, PHC3, PHF10, PHF11, PHF12, PHF21A, PHF3, PHKG2, PHYKPL, PIGG, PIK3AP1, PIK3CD, PILRB, PIP4P1, PKD1, PLA2G6, PLCB2, PLCG1, PLIN2, PLK3, PML, PMVK, PNISR, PNKP, PNN, POLG, POLR3E, POLRMT, PPAN, PPIB, PPIL2, PPP1R12A, PPP1R12C, PPP1R35, PPP6R2, PRDX1, PRELID1, PRMT2IP, PRMT7, PRP4K, PRPF38B, PRPF39, PRRC2C, PSAP, PSMD4, PSTPIP1, PTAR1, PTCD3, PTOV1, PTPA, PYCARD, QRICH1, R3HDM2, RABGGTB, RALGDS, RAPGEF6, RASGRP2, RASSF2, RBM25, RBM26, RBM5, RBM6, REC8, RERE, REV1, REXO1, RGS19, RHOB, RHOC, RHOT2, RNASEK, RNF166, RNF19A, RNF216, RNF44, RORA, RPAIN, RPS4X, RRAS, RSRC2, RSRP1, RUSF1, S100A9, SACM1L, SATB1, SBF1, SBNO2, SC5D, SCML4, SCPEP1, SDF2L1, SDR39U1, SEC24B, SEC61B, SECISBP2, SELENOO, SEPTIN1, SERPINB9, SETD1B, SETD5, SF3B1, SFI1, SFPQ, SFSWAP, SGSH, SGSM2, SGSM3, SH2B1, SHFL, SHMT2, SIGIRR, SIN3B, SIRT7, SLC12A6, SLC20A1, SLC25A11, SLC25A20, SLC25A28, SLC25A36, SLC25A37, SLC25A45, SLC25A5, SLC38A2, SLC39A13, SLC75A1, SLC7A6, SLC8B1, SMAD4, SMG1, SNAP29, SND1, SNRNP70, SNRPA1, SNRPN, SNX15, SNX3, SP140L, SPATA13, SPCS1, SPCS2, SPEN, SPG7, SPNS1, SPPL2B, SRCAP, SREBF1, SREK1, SRRM2, SRRT, SRSF11, SRSF2, SRSF6, SSR2, STAT2, STAT4, STK25, STMN3, STRADA, STT3A, STX11, STX16, STX5, SUN1, SUPT7L, SUPV3L1, SYNE1, SYNGR2, SYTL1, TALDO1, TARBP1, TARDBP, TBC1D10C, TBC1D2B, TBC1D4, TCERG1, TCOF1, TCP11L2, TELO2, TESC, TIA1, TIAL1, TMC6, TMC8, TMED4, TMED9, TMEM138, TMEM14C, TMEM175, TMEM259, TMEM63A, TMEM94, TNFRSF10B, TNFRSF1B, TNFRSF25, TNK2, TP53I13, TPCN1, TPP2, TPR, TRABD, TRAF1, TRAF3IP3, TRAF5, TRAK2, TRAPPC14, TRERF1, TRIB2, TRIM13, TRIM22, TRMO, TRMT1, TRMT2A, TRMU, TRPC4AP, TSPAN32, TTC32, TUBA1B, TUBGCP6, TUG1, TUT1, TUT4, TYK2, TYROBP, U2AF1L4, UBA7, UBE2J1, UBXN11, UCKL1, UGCG, UHRF2, ULK3, UNK, UQCRC1, USF1, USP11, USP15, USP19, USP20, USP21, USP24, USP36, USP47, VAMP1, VAMP4, VAMP5, VASP, VDAC1, VILL, VPS16, VPS8, WARS1, WBP1, WDR59, WDR74, WRAP73, XAF1, YBX1, YJU2B, ZAP70, ZBED5, ZBP1, ZBTB17, ZBTB25, ZC3H11A, ZC3H12A, ZC3H12D, ZCCHC2, ZDHHC8, ZFP62, ZFYVE27, ZMIZ2, ZMYM2, ZNF207, ZNF276, ZNF3, ZNF316, ZNF331, ZNF506, ZNF507, ZNF548, ZNF655, ZNF76, ZRANB2, ZSCAN18, ZXDC

Column: pone.0141171.s005.xls-results_0_01_AB_ENSG-CONAvBC
Caption: This file includes count-based expression data (matrix_counts) and the comparison matrix inputs for DESeq analysis and an overview of the results.(XLS)  Click here for additional data file
Genes (1788): AAGAB, AAK1, AAMP, AARSD1, ABCA7, ABCF2, ABCF3, ABCG1, ABI3, ABL1, ABRACL, ABTB1, ACAA2, ACADM, ACAP3, ACAT1, ACIN1, ACO2, ACP5, ACTB, ACTR10, ACTR2, ACTR3, ADISSP, ADNP2, ADPGK, ADPRS, ADSL, AEN, AFF1, AFF4, AGTRAP, AHCTF1, AHCY, AHCYL1, AHSA1, AIDA, AIFM1, AK2, AKAP13, AKAP8, AKAP8L, AKR1A1, AKR7A2, ALDH18A1, ALDH9A1, ALDOA, ALG1, ALG13, ALG8, ALOX5AP, ANAPC11, ANAPC2, ANKHD1, ANKMY1, ANKRD11, ANKRD12, ANKRD13D, ANKRD17, ANKRD28, ANKRD44, ANKRD49, ANO9, ANP32A, ANXA4, ANXA5, ANXA6, AP1G1, AP1G2, AP1S1, AP1S2, AP2B1, AP2M1, AP2S1, APMAP, APOBEC3C, APOBEC3G, APPL2, ARF3, ARFGAP1, ARFGAP3, ARHGAP5, ARHGEF1, ARHGEF18, ARHGEF7, ARID1B, ARID4B, ARID5A, ARIH1, ARK2N, ARL5A, ARL6IP4, ARL6IP5, ARL6IP6, ARLN, ARMC6, ARMC8, ARMH1, ARPC1B, ARPC2, ARPC3, ARPC4, ARPC5, ARRDC2, ASAH1, ASB1, ASB6, ASB8, ASCC1, ASXL1, ATF1, ATF4, ATF7IP, ATF7IP2, ATG16L1, ATG16L2, ATG3, ATG4D, ATG9A, ATIC, ATOSA, ATP2A2, ATP2B1, ATP5F1A, ATP5F1B, ATP5F1C, ATP5F1D, ATP5F1E, ATP5MC1, ATP5MC2, ATP5MC3, ATP5MF, ATP5MK, ATP5PB, ATP5PD, ATP5PF, ATP6V0B, ATP6V0D1, ATP6V0E1, ATP6V1D, ATP6V1F, ATP8A1, ATPAF1, ATXN10, ATXN1L, ATXN7, ATXN7L3, AURKAIP1, BABAM2, BACC1, BACH2, BAG1, BAG3, BANF1, BATF, BAZ2A, BBIP1, BBX, BCL11B, BCL2L12, BCL2L13, BCL3, BCL9L, BCLAF1, BICDL1, BICRA, BID, BIRC3, BLCAP, BLTP1, BMAL1, BPTF, BRD1, BRD10, BRD4, BRD9, BRK1, BROX, BRPF1, BRPF3, BRWD1, BSDC1, BSG, BST2, BTN2A1, BZW2, C16orf54, C18orf21, C19orf12, C19orf25, C1orf174, C1orf52, C22orf39, CACTIN, CACYBP, CALCOCO2, CALM3, CALR, CAMK2D, CAMK4, CAMTA2, CANX, CAP1, CAPG, CAPN1, CAPN7, CAPZA1, CAPZB, CARD16, CARD19, CARMIL2, CASK, CASP1, CASP4, CAT, CBFB, CBLB, CBR1, CBX1, CBX4, CCAR1, CCDC137, CCDC57, CCDC59, CCDC82, CCDC85B, CCDC88C, CCDC90B, CCND2, CCNL1, CCNL2, CCNT1, CCNT2, CCR4, CCR7, CCSER2, CCT3, CCT5, CCT6A, CCT7, CD244, CD247, CD27, CD28, CD38, CD3D, CD47, CD5, CD53, CD6, CD63, CD79B, CD83, CD84, CDC14A, CDC26, CDC42SE1, CDIPT, CDK11A, CDK12, CDK13, CDK16, CDK17, CDK2AP2, CDK4, CDK5RAP1, CDK9, CDKN1B, CDR2, CEBPZ, CELF1, CELF2, CEMIP2, CENPB, CENPT, CEP120, CEP350, CERS2, CFAP410, CFDP1, CFL1, CHCHD1, CHCHD3, CHD1, CHD2, CHD3, CHD8, CHERP, CHID1, CHKB, CHMP2A, CHMP4A, CHMP5, CHP1, CHST2, CHTF8, CHTOP, CIAO2A, CIC, CINP, CIRBP, CIRSR, CIZ1, CKS1B, CLASRP, CLCN7, CLIP1, CLK1, CLK3, CLK4, CLN3, CLN6, CLNS1A, CLP1, CLPP, CLPTM1L, CMAS, CMSS1, CMTM3, CNIH1, CNN2, CNOT11, CNOT2, CNOT6L, CNP, CNPY3, CNST, CNTRL, COA3, COA4, COA8, COG1, COG3, COMMD10, COMMD8, COMT, COPA, COPB2, COPS6, COPZ1, COQ8A, CORO1A, CORO7, COTL1, COX14, COX5A, COX7A2L, CPNE3, CPSF1, CPSF3, CRBN, CREB1, CREB3, CREBBP, CREBRF, CREBZF, CREM, CRLS1, CRNKL1, CRTC2, CRY2, CRYBG1, CRYZL1, CSGALNACT2, CSK, CSNK1D, CSNK1E, CSTB, CSTF1, CTC1, CTCF, CTDNEP1, CTDSP1, CTDSPL2, CTNNB1, CTNNBL1, CTSC, CTSD, CTSH, CTSS, CTSZ, CUEDC2, CUL2, CUL5, CWF19L1, CXXC5, CYB561A3, CYB5B, CYB5R4, CYBA, CYC1, CYRIB, CYTH1, DAD1, DARS1, DBF4, DBI, DCAF11, DCAF13, DCAF15, DCAF16, DCAF5, DCAF7, DCAF8, DCK, DCPS, DCTN2, DCTN4, DCTN6, DCTPP1, DDB1, DDIT3, DDOST, DDX17, DDX19B, DDX24, DDX3X, DDX47, DDX56, DDX6, DEAF1, DECR1, DEK, DENND4B, DENND6A, DENR, DERA, DGKA, DHRS3, DHRS4L2, DHRS7, DHX15, DHX30, DHX36, DHX8, DIABLO, DIP2A, DIS3, DIS3L2, DLG1, DLST, DMAP1, DMTF1, DNAJA2, DNAJB14, DNAJC1, DNAJC10, DNAJC2, DNAJC8, DNASE2, DNMT3A, DNPH1, DNTTIP2, DOCK10, DOCK9, DOK2, DPH1, DPM2, DPP3, DPP8, DPY30, DSTN, DTX3, DTYMK, DUS3L, DUSP23, DUT, DYNC1I2, DYNC1LI2, DYNLL1, DYNLRB1, DYNLT1, DYRK1A, DYRK2, EAF2, EBNA1BP2, ECH1, ECHDC1, ECHDC2, ECHS1, EDEM2, EFCAB14, EGLN1, EGLN2, EIF1, EIF1AD, EIF1B, EIF2AK1, EIF2AK3, EIF2S2, EIF3I, EIF3J, EIF4A1, EIF4EBP2, EIF5, EIF6, ELAVL1, ELF2, ELK4, ELMO1, ELOA, ELOF1, ELP6, EMG1, EML4, ENO1, ENO3, ENTPD4, ENTPD6, EPC1, EPRS1, ERAP1, ERCC3, ERCC5, ERCC6L2, ERGIC1, ERN1, ERP44, ERVK3-1, ESYT1, ETF1, ETFA, EXOSC1, EXOSC2, EXOSC5, EXOSC9, EZH1, EZR, FAM111A, FAM133B, FAM177A1, FAM193A, FAM193B, FAM76B, FAM89B, FARSA, FARSB, FASTK, FASTKD5, FBRS, FBRSL1, FBXL12, FBXL3, FBXO11, FBXO3, FBXO33, FBXO6, FBXW7, FCF1, FCHO1, FCHSD1, FCHSD2, FCRL3, FERMT3, FGD3, FGFR1OP2, FH, FHIP1B, FHIP2B, FHIT, FIBP, FKBP1A, FKBP2, FKBP3, FLT3LG, FLYWCH1, FNBP4, FOSL2, FOXJ3, FOXK1, FOXP1, FRYL, FSAF1, FUBP1, FUS, FYB1, FYRD1, FZR1, G3BP1, G3BP2, G6PC3, GABARAP, GABARAPL1, GABARAPL2, GADD45A, GALM, GALNS, GALNT2, GALT, GANAB, GAPDH, GARS1, GCC1, GCC2, GDI2, GEMIN4, GEMIN7, GET3, GGA1, GGCT, GHITM, GIGYF2, GIMAP4, GLB1, GLIPR2, GLRX, GLRX3, GLTP, GMEB2, GMPR2, GNAI2, GNAQ, GNB2, GNG5, GNL3, GNPTAB, GNS, GOLGA8B, GOLT1B, GON4L, GOSR1, GOT2, GPATCH8, GPCPD1, GPI, GPN2, GPR132, GPR171, GPR18, GPS2, GPX1, GRAMD1A, GRAP, GRAP2, GRHPR, GRK6, GRN, GRSF1, GSK3A, GSR, GSTO1, GSTP1, GTF2B, GTF2H3, GTF3C2, GTF3C5, GTF3C6, GTPBP4, GZMA, H2BC12, H3-3A, HADH, HADHB, HAUS1, HAUS3, HAX1, HBP1, HCLS1, HDAC10, HDAC2, HDAC7, HDDC2, HDGF, HDHD2, HEBP2, HECTD1, HENMT1, HERC3, HEXB, HGS, HIF1A, HIGD1A, HIKESHI, HIP1R, HIPK1, HIVEP1, HM13, HMGN4, HMOX2, HNRNPA1L2, HNRNPA3, HNRNPH1, HNRNPL, HNRNPM, HNRNPR, HPF1, HPRT1, HPS3, HPS4, HSBP1L1, HSD17B4, HSH2D, HSP90B1, HSPA8, HSPA9, HSPBP1, HSPD1, HTATIP2, HTATSF1, HUS1, IARS2, IBTK, ICAM2, ICMT, IDH2, IDI1, IER3IP1, IFITM2, IFITM3, IFRD1, IGFLR1, IKZF3, IKZF5, IL10RB, IL11RA, IL2RG, IL6ST, ILF3, ILK, ING3, ING5, INO80, IP6K1, IP6K2, IQGAP1, IRAK4, IREB2, IRF2, IRF2BP2, IRF9, IRS2, ISCA1, ISG20, ISOC2, IST1, ITCH, ITGB1BP1, ITM2A, ITM2C, ITPKB, JADE1, JAK3, JKAMP, JMJD1C, JMJD6, JOSD1, JPT1, JTB, JUND, KANSL2, KANSL3, KARS1, KAT6A, KAT7, KBTBD2, KCNQ1, KDELR1, KDELR2, KDM2A, KDM3A, KDM3B, KDM4C, KDM5A, KDM6A, KDM6B, KDSR, KHDRBS1, KHNYN, KIAA0930, KIAA2013, KIF21B, KIF22, KIF5B, KLF12, KLF3, KLHDC2, KLHDC3, KLHL21, KLHL24, KLHL28, KLRK1, KMT2D, KMT2E, KMT5A, KRAS, KRCC1, KRR1, KRTCAP2, LAMP2, LAMTOR1, LAMTOR2, LASP1, LAT, LCP1, LDB1, LEMD3, LEPROTL1, LGALS8, LIME1, LIMK2, LIPA, LMAN1, LMAN2, LMBR1L, LMO4, LPAR2, LPAR6, LPCAT1, LPIN1, LPXN, LRATD2, LRCH4, LRP10, LRRC14, LRRC37B, LRRC61, LSG1, LSM10, LSM6, LSM8, LSR, LTA4H, LTBP3, LTO1, LTV1, LUC7L, LUC7L2, LUC7L3, LYPD3, LYPLA1, LYPLA2, LYRM1, LYRM9, M6PR, MACF1, MADD, MAFK, MAML1, MAML2, MAN1A1, MAN2A2, MAN2C1, MAP2K1, MAP2K7, MAP3K1, MAP3K14, MAP3K3, MAP4K4, MAP7D1, MAPK1, MAPK1IP1L, MAPK8, MAPK8IP3, MAPKAPK3, MAPKAPK5, MARCHF6, MARF1, MARK3, MAT2B, MAU2, MBD5, MBD6, MBIP, MCM3, MCTS1, MDH1, ME2, MEA1, MED13, MED13L, MED15, MED17, MED6, MEF2D, MEPCE, METTL16, METTL17, METTL3, METTL5, MFF, MFSD1, MGAT1, MGAT4A, MGAT5, MGST3, MIB2, MICAL1, MIDEAS, MIER1, MIS12, MLEC, MLLT10, MLLT3, MLST8, MLXIP, MOAP1, MON1B, MORC3, MPDU1, MPHOSPH10, MPHOSPH8, MPHOSPH9, MPP7, MPPE1, MPRIP, MRNIP, MRPL14, MRPL23, MRPL24, MRPL34, MRPL36, MRPL37, MRPL38, MRPL43, MRPL48, MRPL51, MRPS11, MRPS12, MRPS33, MRPS34, MRTFA, MSI2, MSL2, MSN, MSRB1, MSTO1, MTCH2, MTERF4, MTFP1, MTHFD1, MTMR3, MTMR6, MUTYH, MXI1, MYB, MYBBP1A, MYCBP, MYDGF, MYL12A, MYL12B, MYL6, MYO15B, MYO9B, MZB1, N4BP1, NAA16, NAA20, NAA38, NAA60, NABP2, NASP, NAXD, NAXE, NCAPD2, NCKAP1L, NCOA3, NCOA5, NCOA7, NCOR2, NDE1, NDRG3, NDST2, NDUFA11, NDUFA12, NDUFA13, NDUFA7, NDUFA8, NDUFAB1, NDUFAF3, NDUFB10, NDUFB2, NDUFB3, NDUFB5, NDUFB6, NDUFC2, NDUFS6, NDUFV2, NECAP1, NEDD8, NELFA, NELFB, NEMF, NFE2L2, NFKB1, NFRKB, NFX1, NGDN, NHERF1, NHP2, NICOL1, NIFK, NIPBL, NIPSNAP1, NISCH, NLRC5, NLRP1, NMT1, NNT, NOAZFP, NOL11, NOL4L, NOL6, NOL8, NOP10, NOP2, NOP58, NPAT, NPIPA1, NPIPB4, NPIPB5, NPTN, NR1D2, NR2C2, NR3C1, NR4A2, NSD1, NSRP1, NUCB1, NUDT1, NUDT2, NUDT5, NUFIP2, NUMA1, NUP153, NUP54, NUTF2, NXF1, OAZ1, OAZ2, ODF2L, OFD1, OGA, OGDH, OGT, ORMDL2, OSBP, OSER1, OSTC, OSTF1, OSTM1, OTUD4, OTULIN, OXCT1, P4HB, P4HTM, PA2G4, PACS2, PAFAH1B1, PAFAH1B2, PAG1, PAICS, PAM16, PAN3, PAPOLA, PAPSS1, PARK7, PARP1, PARP6, PASK, PATZ1, PCED1A, PCF11, PCK2, PCMT1, PCNX1, PCNX3, PDCD10, PDCD2, PDCD4, PDE4D, PDE4DIP, PDE6D, PDE7A, PDIA4, PDIA6, PDLIM1, PDP1, PDS5B, PEA15, PELI1, PER1, PET100, PFDN1, PFKFB3, PFN1, PGAM1, PGD, PGGHG, PGLS, PHB1, PHC1, PHC3, PHF10, PHF12, PHF2, PHF21A, PHF3, PHRF1, PI4KB, PIAS1, PIGG, PIGH, PIGP, PIK3AP1, PIK3CA, PIK3CD, PIK3IP1, PIK3R1, PIK3R5, PILRB, PIP4K2A, PIP4P1, PIP5K1A, PITPNA, PKD1, PKM, PLA2G6, PLAAT4, PLCD1, PLCG1, PLEKHB2, PLEKHM2, PLGRKT, PLK3, PLPBP, PMVK, PNISR, PNKD, PNN, PNPLA2, PNPLA8, POLR2E, POLR2G, POLR2L, POLR3E, POLRMT, PPA1, PPA2, PPAN, PPARD, PPIA, PPIB, PPID, PPIG, PPM1G, PPP1CA, PPP1CB, PPP1R12A, PPP1R14B, PPP1R16B, PPP1R35, PPP1R7, PPP2CB, PPP2R2A, PPP3CB, PPP4C, PPP4R3A, PPP6R3, PPT1, PRCP, PRDM1, PRDM2, PRDX1, PRDX3, PRDX4, PRDX5, PRELID1, PRKAG1, PRKAG2, PRKCQ, PRMT1, PRMT5, PRP4K, PRPF38B, PRPF39, PRPS2, PRPSAP1, PRR13, PRRC2C, PSAP, PSENEN, PSMA5, PSMA7, PSMB1, PSMB10, PSMB6, PSMC4, PSMD1, PSMD12, PSMD13, PSMD14, PSMD2, PSMD4, PSMD8, PSME1, PSME2, PSMF1, PTAR1, PTCD3, PTEN, PTGER2, PTOV1, PTP4A2, PTPA, PTPN11, PTPN18, PTPN9, PTPRCAP, PUM1, PWP2, PYCARD, PYROXD1, QDPR, QRICH1, R3HDM2, RAB10, RAB11A, RAB11FIP4, RAB14, RAB21, RAB27A, RAB29, RAB30, RAB37, RAB5B, RAB7A, RABGGTB, RAC2, RAE1, RAF1, RALB, RALGDS, RALY, RANBP2, RANBP3, RANGAP1, RAPGEF6, RASA2, RASGRP2, RB1, RB1CC1, RBBP6, RBBP7, RBM12, RBM22, RBM25, RBM26, RBM33, RBM34, RBM38, RBM39, RBM5, RBMX, RC3H2, RCE1, RDH11, REEP5, RELA, RERE, REST, REV1, REXO1, RFC1, RFC4, RFFL, RFNG, RFXANK, RGCC, RGS19, RHOA, RHOB, RHOC, RHOT2, RIOK3, RMP64, RNASEH1, RNASEH2B, RNASEK, RNF125, RNF126, RNF149, RNF166, RNF167, RNF181, RNF187, RNF19A, RNF216, RNF25, RNF38, RNF4, RNF44, RNMT, RNPEP, RO60, ROCK1, ROMO1, RORA, RPA1, RPA2, RPA3, RPAIN, RPL7L1, RPN1, RPN2, RPP25L, RPS27L, RPS6KA1, RPS6KB1, RRAS, RRN3, RSF1, RSRC2, RSRP1, RTCB, RTF2, RTL8C, RTN3, RUVBL1, RUVBL2, RWDD4, RYK, S100A11, S100A6, S1PR1, SAE1, SAFB2, SAMHD1, SAMM50, SAMSN1, SAP30BP, SAR1A, SART3, SATB1, SBDS, SBNO2, SC5D, SCAF11, SCAF4, SCAF8, SCAMP2, SCP2, SDCBP, SDE2, SDF2L1, SDHAF3, SDHC, SDHD, SEC11A, SEC11C, SEC13, SEC14L2, SEC24B, SEC31A, SEC61A1, SECISBP2, SECISBP2L, SEL1L3, SELENOI, SELENOO, SELL, SELPLG, SEM1, SEPTIN1, SEPTIN7, SERINC1, SERINC5, SESN3, SET, SETD1A, SETD1B, SETD2, SETD3, SETD5, SF1, SF3A3, SF3B1, SFI1, SFPQ, SFSWAP, SFXN1, SGSH, SGSM2, SGTB, SH2D3A, SH3BGRL, SH3BGRL3, SH3GLB2, SHISA5, SHMT2, SIK1, SIK3, SIKE1, SIN3A, SIN3B, SIRT1, SIRT7, SIT1, SKA2, SKI, SLAMF1, SLAMF6, SLAMF7, SLC12A6, SLC20A1, SLC25A11, SLC25A20, SLC25A28, SLC25A36, SLC25A37, SLC25A38, SLC25A45, SLC25A46, SLC25A5, SLC2A3, SLC35A4, SLC35B2, SLC38A2, SLC39A1, SLC39A13, SLC39A3, SLC5A6, SLC66A3, SLC7A6, SLU7, SMAD4, SMAD7, SMARCB1, SMC3, SMCR8, SMG6, SMIM20, SMIM29, SMIM30, SMIM7, SMNDC1, SMPD4, SMS, SMYD5, SNAP47, SNAPIN, SND1, SNRK, SNRNP25, SNRNP35, SNRNP70, SNRPA1, SNRPD3, SNRPN, SNW1, SNX15, SNX17, SNX3, SON, SORBS3, SP140, SP3, SPATA13, SPCS1, SPCS2, SPEN, SPG21, SPNS1, SPPL2B, SPRYD3, SPTBN1, SQOR, SRCAP, SREBF1, SREBF2, SREK1, SRF, SRI, SRM, SRP68, SRP9, SRRM1, SRRM2, SRSF11, SRSF2, SRSF6, SRSF7, SSH2, SSNA1, SSR1, SSRP1, SSU72, STARD3NL, STAT1, STAT3, STAT4, STIM2, STK10, STK24, STK4, STMN1, STOML2, STRADA, STRN4, STT3A, STX16, SUCLG1, SUN1, SUPT5H, SUPT7L, SUPV3L1, SYNE1, SYNGR2, TACO1, TADA3, TAF12, TAF1D, TALDO1, TAMALIN, TARS1, TBC1D1, TBC1D10A, TBC1D15, TBCA, TCEA1, TCEAL8, TCERG1, TCF20, TCP11L2, TECPR1, TENT2, TENT4B, TESC, TEX264, TFDP1, TFG, TFIP11, TGIF1, TGIF2, THAP7, THOC7, THRA, THRAP3, THUMPD1, THUMPD3, TIAM1, TIMM10B, TIMM13, TIMM8B, TIMMDC1, TLE4, TLK1, TLK2, TM2D2, TM2D3, TM7SF3, TMBIM6, TMC8, TMED10, TMED3, TMED9, TMEM101, TMEM106C, TMEM126B, TMEM131L, TMEM138, TMEM147, TMEM160, TMEM167A, TMEM183A, TMEM208, TMEM218, TMEM230, TMEM245, TMEM250, TMEM258, TMEM259, TMEM59, TMEM63A, TMOD3, TMSB4X, TMUB2, TMX1, TNFRSF10B, TNFRSF25, TNIK, TNK2, TNRC18, TOE1, TOR1A, TOR2A, TOR3A, TP53BP2, TPCN1, TPD52L2, TPM3, TPP1, TPR, TPST2, TRABD, TRABD2A, TRAF1, TRAPPC1, TRAPPC10, TRAPPC14, TRAPPC3, TRERF1, TRIM13, TRIM14, TRIM41, TRIM69, TRIP4, TRMO, TRMT1, TRMT112, TRMU, TRPV2, TSEN15, TSLIG3C, TSPAN31, TSPAN32, TSPYL4, TSR3, TTC1, TTC3, TTC32, TUBA1B, TUBGCP6, TUFM, TUG1, TUT1, TUT4, TWF2, TXN, TXN2, TXNDC12, TXNDC15, TXNDC17, TXNL1, TXNL4A, U2AF1L4, U2SURP, UBE2A, UBE2D2, UBE2E1, UBE2J2, UBE2L3, UBE2L6, UBE2M, UBE2O, UBE2V1, UBE2V2, UBL5, UBL7, UBQLN1, UBR7, UBXN11, UCHL5, UGP2, UHRF2, UNK, UPF1, UQCR10, UQCRC1, UQCRC2, UQCRH, USB1, USF1, USF2, USO1, USP15, USP16, USP20, USP22, USP3, USP34, USP36, USP47, USP7, UTRN, UVRAG, UXS1, VAMP1, VAMP2, VAMP5, VAMP8, VASP, VHL, VIRMA, VKORC1, VMP1, VPS26C, VPS35L, VPS36, VPS37B, VPS72, VTI1A, VTI1B, WAC, WARS1, WBP1, WBP11, WBP1L, WDR1, WDR20, WDR26, WDR33, WDR43, WDR45, WDR48, WDR59, WDR74, WHAMM, WTAP, WWP1, XAB2, XRCC5, XRCC6, XTBD1, YIF1A, YIF1B, YIPF1, YJU2, YJU2B, YLPM1, YPEL3, YPEL5, YTHDC1, YTHDF1, YWHAB, YWHAH, YWHAQ, ZBED5, ZBTB14, ZBTB17, ZBTB18, ZBTB25, ZBTB35, ZBTB7A, ZC3H12A, ZC3H12D, ZC3H7A, ZCCHC17, ZCCHC2, ZCRB1, ZDHHC8, ZEB1, ZFAND2A, ZFP91, ZFR, ZFYVE27, ZGPAT, ZMAT5, ZMIZ2, ZMYM2, ZNF101, ZNF160, ZNF195, ZNF207, ZNF217, ZNF24, ZNF263, ZNF264, ZNF274, ZNF276, ZNF3, ZNF316, ZNF317, ZNF331, ZNF362, ZNF394, ZNF395, ZNF410, ZNF414, ZNF506, ZNF507, ZNF524, ZNF548, ZNF592, ZNF644, ZNF655, ZNF664, ZNF687, ZNF688, ZNF76, ZNF787, ZNF800, ZNFX1, ZRANB1, ZSCAN18, ZSCAN25, ZXDC, ZZEF1, ZZZ3
